Paper: PMC10844292 (part 5 of 5)
Source: Rummagene, which extracts columns of genes from supplementary tables. Genes are given as human symbols even where the study used another organism, and not in the table's order.

Column: 41467_2024_45213_MOESM6_ESM.xlsx-CD8_F_FlareV_vs_RemV-marker
Genes (146): PRF1 CD244 PDIA4 LAP3 VSIR CD52 APOBEC3G XBP1 TIGIT CD6 GZMK LIPA IKZF1 FOSB ZAP70 FYB1 NKG7 PDIA6 GIMAP2 LAT DUSP2 CD8A BIN2 LCK CXCR3 LTB LGALS3 IGBP1 ATF6B CD300A CTSW CCR2 CXCR6 IL32 GNAI2 CD48 SELPLG CHI3L2 ANXA5 CD3G CCR5 STAT3 KLRB1 DUSP1 CD44 CD28 PCNA GIMAP5 IL18R1 CCL4 CXCR4 S100A10 TNFSF8 IL4R STAT6 TNFRSF25 IL23R CD79B RORC BTG1 CD3D IFITM2 FAS JUNB ITGB2 CD3E LAMP1 IFNG TXK VPS28 TSPAN32 CCL5 CASP5 CST7 ITGA4 IFITM3 CD7 EOMES KLRG1 RIPOR2 BCL2 KLRK1 BCL11B PTPRC IFNGR1 CD247 RGS1 CCL3 NCR3 TCF7 CD5 IL2RB ZBTB16 ARL4C DOCK8 CD8B NCOR2 MYC CD2 CBLB FCGR3A YBX3 STAT5A GZMH GAPDH EGR1 MYO18A CD63 APOBEC3C RORA CTSD MYD88 CCND2 PIK3IP1 KLRF1 RPN2 CD69 IL18RAP CNOT2 ELMO2 ADA TRAT1 IL7R GNLY STAT4 TNF GZMA RUNX3 CD27 CD74 ITGAE LAG3 PRDM1 TBX21 FYN GZMB JUN CD160 BAX LGALS1 CD37 LGALS9 IL12RB1 PIK3AP1 CYB5B DPP4

Column: 41467_2024_45213_MOESM6_ESM.xlsx-CD8_F_RemV_vs_RemB-marker
Genes (135): LAG3 GIMAP5 CXCR6 TNF MYO18A BCL11B CD27 CCND2 LAMP1 FYN LGALS3 IKZF1 RORA CD8B STAT3 NCR3 IL7R ZAP70 CD44 PRF1 TBX21 IER3 XBP1 ITGB2 CASP5 GNAI2 IFITM2 BAX CD3D CD48 CXCR4 CNOT2 LIPA BCL2 LGALS1 APOBEC3C MYC GZMK ELMO2 GNLY IL18RAP CCL5 CD74 PIK3AP1 LCK APOBEC3G CD3E VPS28 JUNB JUN CBLB CD160 CD8A IFNGR1 RUNX3 VSIR KLRK1 CD247 PDIA6 CD6 CCL3 CCR2 CD244 DPP4 IL18R1 CD2 RPN2 STAT6 S100A10 ITGAE ZBTB16 ATF6B DOCK8 IL23R CD37 PRDM1 TRAT1 RIPOR2 PCNA RORC CD79B TNFSF8 NKG7 IL32 KLRB1 CST7 KLRG1 ITGA4 IFNG ANXA5 GIMAP2 GZMA FYB1 SELPLG FTH1 CD69 PTPRC BTG1 TXK STAT5A IL12RB1 STAT4 DUSP1 MYD88 TSPAN32 TCF7 IFITM3 CD5 IGBP1 TNFRSF25 GZMH PDIA4 GAPDH CTSD FOSB LAT RGS1 DUSP2 CD63 EGR1 CD52 BIN2 IL2RB CD7 CCL4 CCR5 LTB ARL4C NCOR2 CD3G PIK3IP1 CD28 CD300A CTSW ADA

Column: 41467_2024_45213_MOESM6_ESM.xlsx-CD8_G_FlareB_vs_RemB-marker
Genes (137): APOBEC3C TNFRSF25 RGS1 PDIA6 ARL4C TNFSF10 ZNF683 CD63 CST7 STAT5A ANXA5 GZMA IL7R CTSW PTPRC CD52 IL23R GAPDH CTLA4 ITGAE FYN LTB LAP3 LAG3 IKZF1 DUSP1 ATF6B BIN2 LGALS9 NCOR2 FYB1 SELPLG RIPOR2 CYB5B GNLY LGALS3 S100A10 CD6 TNFSF8 KLRG1 GIMAP2 EGR1 LIPA TRAT1 GZMH PRDM1 GZMK IL2RB IFNG DUSP2 RUNX3 XBP1 VSIR JUNB CCR7 CD3D CD8A KDELR1 PIK3IP1 CD44 CBLB STAT3 NKG7 CD37 ITGB2 CD3E LEF1 DOCK8 KLRC1 TNF CD5 CCL4 MYO18A TCF7 VPS28 TRIB2 BCL2 CCL5 GIMAP5 PASK CXCR4 TBX21 CXCR3 CASP5 JUN RPN2 CTSD LCK GNAI2 BIRC3 CD3G FOSB IFITM3 ZAP70 CD48 FAS LGALS1 COPG1 CD2 IFITM2 PRF1 CNOT2 CD69 CD7 KLRB1 APOBEC3G BCL11B SELL CD300A BAX ELMO2 IL4R LAT DPP4 STAT4 STAT6 MYD88 ITGA4 PDIA4 YBX3 IL32 ADA TSPAN32 PCNA CD247 MYC KLRK1 CD74 LAMP1 IGBP1 CD27 CCND2 BTG1 TIGIT CD8B CD28 ICOS

Column: 41467_2024_45213_MOESM6_ESM.xlsx-CD8_G_FlareV_vs_FlareB-marker
Genes (130): CTSW S100A10 ITGA4 CCND2 XBP1 LAG3 PCNA ELMO2 TNFSF10 CCL4 CD27 CD48 PTPRC BIRC3 CD69 STAT4 CNOT2 IKZF1 CD8A ITGAE FOSB DUSP4 NCOR2 IL4R IFITM3 CD300A PASK PDIA6 LGALS9 LAT CXCR3 GIMAP2 MYC VSIR EGR1 TRAT1 CD6 ANXA5 GNAI2 IL7R RGS1 FAS DOCK8 BIN2 APOBEC3C BCL2 GZMH CD5 CD2 ATF6B ADA CASP5 DUSP2 CCL5 CD247 STAT3 ZNF683 BCL11B PIK3IP1 JUNB LIPA CST7 CD3E IL2RB CD8B SELL GZMK CD3G TNFSF8 PDIA4 GIMAP5 RIPOR2 ICOS CD37 RPN2 IFITM2 FYB1 PRF1 CD28 TSPAN32 LGALS1 TIGIT LAMP1 SELPLG ITGB2 LTB KLRB1 TNFRSF25 RUNX3 CD3D DPP4 IL23R ZAP70 IGBP1 LGALS3 YBX3 NKG7 VPS28 LEF1 GAPDH CD52 MYD88 CXCR4 CBLB TRIB2 CD63 IL32 CTSD CCR7 KLRK1 TBX21 IFNG LAP3 LCK PRDM1 TCF7 STAT6 APOBEC3G BTG1 STAT5A CD44 ARL4C BAX DUSP1 JUN CD74 CD7 FYN GZMA MYO18A

Column: 41467_2024_45213_MOESM6_ESM.xlsx-CD8_G_FlareV_vs_RemV-marker
Genes (132): BCL2 ARL4C STAT6 IFITM3 LAT ITGAE CD6 CD8B RGS1 STAT5A MYC RUNX3 CD8A LEF1 PRDM1 APOBEC3G BAX CXCR4 CTSW IKZF1 PDIA4 IFITM2 JUN RPN2 GIMAP5 BIRC3 NCOR2 FYN ADA MYD88 DUSP1 TBX21 CCR5 CBLB APOBEC3C LGALS9 CCL5 LIPA DOCK8 ELMO2 CD300A IGBP1 GZMH TSPAN32 IFNG CD3G PTPRC RIPOR2 CCL4 TNF CTSD CD7 TNFRSF25 LAMP1 GZMA YBX3 LAG3 ATF6B VSIR CD37 CD5 FOSB CD52 GZMK CD74 LCK IL4R CD247 CST7 EGR1 GNLY CCND2 LGALS1 IL7R LAP3 ZNF683 SELL VPS28 ICOS CD63 STAT4 PASK CD3D NKG7 ITGB2 SELPLG IL32 CD27 LTB PIK3IP1 DUSP4 BIN2 PCNA TNFSF10 CASP5 TRIB2 XBP1 LGALS3 BTG1 IL23R CD3E KLRB1 DUSP2 CD69 GAPDH CD28 FYB1 STAT3 JUNB GIMAP2 CCR7 TIGIT BCL11B ITGA4 CXCR3 GNAI2 CD44 PRF1 PDIA6 TRAT1 KLRK1 CD48 S100A10 ANXA5 ZAP70 MYO18A TNFSF8 IL2RB CD2 TCF7 FAS KLRC1

Column: 41467_2024_45213_MOESM6_ESM.xlsx-CD8_G_RemV_vs_RemB-marker
Genes (135): LGALS3 CD247 FAS NKG7 ITGB2 TNFRSF25 CD69 STAT5A GIMAP2 PTPRC IKZF1 KLRB1 BCL11B GNLY CD63 APOBEC3G CD2 BIN2 ZNF683 KLRG1 CD74 DOCK8 FYN GAPDH VSIR CD5 LAT CCND2 CTLA4 CTSD PASK COPG1 IFITM2 IL2RB IL7R CXCR3 PRDM1 LCK ITGAE CCR5 IL23R APOBEC3C LAMP1 LIPA CXCR4 CST7 CD3D RIPOR2 LGALS9 FYB1 LGALS1 KLRK1 ITGA4 CD6 S100A10 PDIA6 IFITM3 TBX21 DUSP4 IFNG CD8A YBX3 ICOS IL32 GIMAP5 TCF7 LAG3 TIGIT FOSB CBLB CD48 CASP5 CD3G XBP1 ARL4C TNF VPS28 CD44 TSPAN32 STAT4 BTG1 PIK3IP1 JUNB CD28 PCNA CD52 CCR7 TNFSF8 MYO18A BIRC3 CD37 RUNX3 LAP3 ELMO2 KLRC1 ATF6B RPN2 JUN CD27 STAT3 BAX SELL NCOR2 TRIB2 ZAP70 PDIA4 GNAI2 CCL5 MYC EGR1 LTB DUSP2 PRF1 DUSP1 CD8B LEF1 CD7 RGS1 CTSW IL4R CCL4 GZMA CYB5B GZMH CD3E STAT6 ANXA5 SELPLG TRAT1 MYD88 ADA TNFSF10 GZMK IGBP1 KDELR1

Column: 41467_2024_45213_MOESM6_ESM.xlsx-CD8_H_FlareB_vs_RemB-marker
Genes (106): CD63 GNAI2 LAT CD3G JUNB STAT3 IL7R CD300A LAMP1 RIPOR2 VPS28 SELPLG GZMH TBX21 BCL11B MYO18A ATF6B STAT4 CCL5 APOBEC3G FYB1 PRDM1 CD7 RPN2 GAPDH MYD88 CD6 GIMAP5 GZMB RGS1 FOSB CD8A LEF1 GIMAP2 XBP1 KLRG1 LAG3 KLRB1 CD74 CD247 GZMA IFITM3 APOBEC3C LGALS1 CCND2 TCF7 YBX3 IL2RB ZAP70 CXCR4 FCGR3A KLRK1 CD37 NCOR2 IFNG NKG7 CX3CR1 STAT6 BTG1 ITGB2 EGR1 JUN TSPAN32 ITGA4 BAX CST7 FYN CD48 GZMK CASP5 VSIR IGBP1 CD5 TNF DOCK8 CD27 RUNX3 CD52 CD3E CD69 DUSP1 LCK IFITM2 CD44 CBLB CD3D ANXA5 CCL3 PDIA6 PTPRC ARL4C CD8B PIK3IP1 CCL4 CTSW IFNGR1 BIN2 S100A10 CTSD PRF1 CD2 IL23R IL32 IKZF1 DUSP2 GNLY

Column: 41467_2024_45213_MOESM6_ESM.xlsx-CD8_H_FlareV_vs_FlareB-marker
Genes (108): SELPLG CD37 CD8B KLRB1 GIMAP2 PRDM1 BIN2 JUN APOBEC3G GZMB RUNX3 CD300A STAT4 VPS28 BAX GNLY S100A10 ATF6B IL32 IFITM2 ZAP70 ADA PTPRC CCL4 CD6 PRF1 TSPAN32 STAT6 ITGA4 CD3E KLRK1 BCL11B IL2RB FYN IKZF1 CST7 EGR1 IL23R CD52 CD247 IFNGR1 IFITM3 CD3D LCK CD27 RGS1 LGALS1 CD8A IL7R SELL DUSP1 GZMH XBP1 CD69 ARL4C CD63 FCGR3A KLRG1 APOBEC3C NCOR2 TNF DUSP2 CX3CR1 GAPDH IFNG JUNB YBX3 MYD88 PIK3IP1 CTSW LAT CD74 LAMP1 TBX21 GIMAP5 DOCK8 CD2 CCND2 MYO18A CTSD CD44 GZMK LAG3 CD7 CXCR4 FOSB ANXA5 GZMA CD48 IGBP1 ITGB2 PDIA6 TCF7 PASK CASP5 CCL5 IL4R VSIR NKG7 BTG1 CCL3 RPN2 CD3G CD5 CBLB GNAI2 RIPOR2 FYB1

Column: 41467_2024_45213_MOESM6_ESM.xlsx-CD8_H_FlareV_vs_RemV-marker
Genes (105): BTG1 CD37 CD3G BCL11B CCL4 KLRB1 CCL3 LAG3 ADA RUNX3 FCGR3A CD63 NKG7 PTPRC CD52 CD74 LGALS1 IKZF1 GZMH BAX STAT4 JUN IFNG FYN ANXA5 KLRG1 PASK MYO18A DOCK8 CD3E APOBEC3C TNF JUNB IL2RB LCK IFITM2 IL32 GNAI2 CBLB DUSP1 LEF1 ITGB2 DUSP2 ZAP70 CTSW ARL4C CD247 PRF1 S100A10 CD300A YBX3 ITGA4 STAT6 SELPLG CCL5 VPS28 VSIR CD2 XBP1 CTSD CD48 RGS1 GIMAP2 CD8B GZMB GAPDH PRDM1 GNLY GZMK CD44 RPN2 IL4R TBX21 SELL EGR1 GIMAP5 IFITM3 CD8A CD3D CD27 CD69 IL23R RIPOR2 BIN2 CD7 TCF7 LAT APOBEC3G CXCR4 KLRK1 CASP5 FYB1 MYD88 CST7 FOSB IGBP1 TSPAN32 NCOR2 PIK3IP1 PDIA6 GZMA CD6 CD5 IL7R LAMP1

Column: 41467_2024_45213_MOESM6_ESM.xlsx-CD8_H_RemV_vs_RemB-marker
Genes (89): KLRB1 TNF ARL4C JUN RUNX3 KLRG1 GZMK FOSB LAMP1 CD48 PASK GAPDH STAT3 ANXA5 JUNB RIPOR2 IFNG STAT4 CD27 CD3G IFITM2 CD3E IKZF1 S100A10 TBX21 LGALS1 KLRK1 DUSP2 BCL11B IL32 BIN2 CD44 CD8B ITGA4 SELPLG GIMAP5 CST7 DUSP1 PIK3IP1 BAX CASP5 LEF1 GZMB IFITM3 ZAP70 RGS1 CCL5 GZMH VSIR GIMAP2 BTG1 GZMA APOBEC3G CTSW XBP1 LAT RPN2 CD52 TCF7 CD5 IL23R EGR1 LCK CD63 NCOR2 NKG7 PTPRC YBX3 FYN CBLB IL2RB GNAI2 ITGB2 PRDM1 FYB1 CXCR4 CD69 CD6 IL7R CD2 CD7 CCL4 CD37 CD8A APOBEC3C CD3D GNLY PRF1 CD74

Column: 41467_2024_45213_MOESM6_ESM.xlsx-CD8_I_FlareB_vs_RemB-marker
Genes (119): CCL3 FAS CD8B IFNG CD44 IFITM3 CD8A CD63 PDIA6 CD37 ZAP70 LAT NCOR2 RGS1 CXCR4 ITGA4 PTPRC CXCR3 XBP1 BAX GZMH CBLB CTSD CD48 CD247 STAT5A TNF CD7 CD27 ATF6B VSIR LGALS9 SELL APOBEC3C TRAT1 FYB1 IL2RB RIPOR2 BTG1 PRDM1 LTB CST7 CD3E IL32 CTSW STAT3 GNAI2 LIPA YBX3 GZMK DUSP1 LEF1 FYN CHI3L2 NKG7 ARL4C TCF7 GAPDH IL4R FOSB CD3G CD5 APOBEC3G GZMA DUSP2 IL7R CCR5 CCND2 PIK3IP1 TBX21 JUNB CD28 IGBP1 CCL4 GIMAP5 CD74 PASK CD2 IKZF1 CCL5 ANXA5 BCL11B CD3D IFNGR1 VPS28 JUN PRF1 S100A10 CD52 CXCR5 CCR7 DOCK8 RUNX3 LAG3 SELPLG LAMP1 IL23R IFITM2 STAT4 GIMAP2 TNFSF8 RPN2 CD6 LCK ADA BIN2 CD300A STAT6 MYO18A LGALS1 EGR1 MYD88 ITGB2 PDIA4 KLRG1 CD69 CASP5 TIGIT KLRK1

Column: 41467_2024_45213_MOESM6_ESM.xlsx-CD8_I_FlareV_vs_FlareB-marker; 41467_2024_45213_MOESM10_ESM.xlsx-Supplementary_Figure_4B-marker
Genes (124): RUNX3 TRIB2 CD52 LAMP1 APOBEC3G YBX3 DUSP2 CST7 PRF1 IFNGR1 CD7 CHI3L2 PDIA4 CD63 TBX21 KLRG1 CD300A VPS28 TCF7 IL4R CCR5 PTPRC NINJ2 ARL4C CCND2 SELPLG GZMK SELL NCOR2 GAPDH IFITM3 CTSW ITGB2 LIPA ELMO2 EOMES KLRK1 CTSD APOBEC3C STAT3 TNF CD6 XBP1 NKG7 CD8A CCR7 S100A10 TRAT1 TNFSF8 PIK3IP1 FOSB CCL3 EGR1 CD37 ZAP70 IL2RB ATF6B ITGA4 STAT6 RGS1 GNAI2 CD44 CD27 CD3G LCK FAS PDIA6 CD74 RPN2 CD28 PRDM1 CD3D IFNG CD48 GZMH JUNB IL23R MYO18A FYN PASK STAT4 LEF1 CXCR5 GZMA CASP5 BIN2 IL7R JUN MYD88 CXCR4 BCL11B CCL5 VSIR CD8B LAT LAG3 CXCR3 LAP3 CD69 CCL4 CD247 TIGIT RIPOR2 DOCK8 GIMAP5 BTG1 CBLB ANXA5 CD5 BAX STAT5A ADA DUSP1 IL32 LGALS1 CD3E IGBP1 CD2 LTB IKZF1 FYB1 CD244 IFITM2 GIMAP2

Column: 41467_2024_45213_MOESM6_ESM.xlsx-CD8_I_FlareV_vs_RemV-marker; 41467_2024_45213_MOESM10_ESM.xlsx-Supplementary_Figure_4A-marker
Genes (129): LGALS1 GZMK CCL3 CD244 CD3D NINJ2 ZAP70 RPN2 PCNA CD5 PDIA4 CD3E IL2RB TBX21 CXCR5 GIMAP2 CTSW STAT6 ARL4C STAT3 CD300A ITGB2 BAX CD3G CD48 FAS BCL2A1 LIPA TIGIT KLRK1 GIMAP5 CD44 NCOR2 RIPOR2 CD74 CHI3L2 JUN ADA PIK3IP1 FOSB NKG7 CCL5 ITGA4 EOMES RGS1 IL32 CTSD GNAI2 CD6 STAT4 GZMA LTB GAPDH KLRG1 LCK TNF PASK VPS28 XBP1 BTG1 DUSP2 SELPLG LAT IL7R GZMH CD8A MYD88 LAMP1 FYN IL4R IFITM3 CD8B ANXA5 CD63 IGBP1 BCL11B CASP5 DOCK8 CD27 VSIR LAG3 TRIB2 RUNX3 CST7 CXCR3 TRAT1 CD69 ATF6B CCR5 BIN2 MYO18A STAT5A CD52 CXCR4 CD2 DUSP1 CD28 CNOT2 YBX3 PRDM1 PDIA6 S100A10 LGALS9 JUNB PRF1 CD37 TNFSF8 CD7 IFNG LEF1 FYB1 CBLB CCL4 CCND2 SELL IFITM2 CCR7 ITGAE IKZF1 APOBEC3G TCF7 IL23R CD247 IFNGR1 PTPRC EGR1 APOBEC3C ELMO2 LAP3

Column: 41467_2024_45213_MOESM6_ESM.xlsx-CD8_I_RemV_vs_RemB-marker
Genes (121): JUNB APOBEC3C CD74 BTG1 CNOT2 LIPA IKZF1 BAX RUNX3 MYO18A LAG3 PRF1 FYB1 IL4R DOCK8 CD27 PRDM1 RPN2 JUN XBP1 TIGIT DUSP2 SELPLG CD44 STAT6 STAT3 GZMH CST7 FYN RIPOR2 S100A10 CD6 CD63 CTSD IL2RB BIN2 CD244 PDIA4 IFNG CCND2 LAT ANXA5 NCOR2 CCR5 CXCR5 LCK GNAI2 TNFSF8 CBLB NKG7 CD2 TRAT1 BCL11B CXCR4 ZAP70 KLRK1 IL32 CD8A BCL2A1 DUSP1 CD3D IL23R IFITM3 IL7R GAPDH LGALS1 GZMA ATF6B CD52 KLRG1 GIMAP5 LGALS9 CCL5 CCL4 VSIR PCNA CD3E CTSW CD247 EGR1 LEF1 PTPRC TBX21 IGBP1 ITGB2 STAT5A GIMAP2 CXCR3 RGS1 VPS28 PIK3IP1 CCR7 ITGA4 CD48 CD37 FOSB STAT4 CD5 SELL CD8B YBX3 ARL4C LAP3 IFITM2 FAS TCF7 MYD88 CD3G LTB LAMP1 APOBEC3G CD300A PASK CASP5 CD69 GZMK ADA CD7 TNF ITGAE PDIA6

Column: 41467_2024_45213_MOESM6_ESM.xlsx-CD8_J_FlareB_vs_RemB-marker
Genes (121): CBLB CD2 CD3D RIPOR2 CD5 PDIA4 MYO18A CST7 CD7 DUSP2 ITGA4 LTB CTSD ADA RPN2 RGS1 CCND2 IL2RB ZNF683 IL32 LCK CD37 CD69 S100A10 CCL4 FYN BAX CD63 CD3E PDIA6 TSPAN32 CD247 FCGR3A LAMP1 DUSP1 IL7R CNOT2 TBX21 ITGB2 ATF6B VSIR KDELR1 CD52 ZAP70 CD48 TIGIT GIMAP2 APOBEC3G LIPA CD27 LAT VPS28 CASP5 APOBEC3C GNAI2 NCOR2 IFITM3 CXCR4 PIK3IP1 LEF1 NKG7 CD6 CD8A CXCR3 TNF JUNB BCL2 CCL5 STAT4 CD3G CCL3 PRF1 IKZF1 FAS PTPRC FOSB IFITM2 IL4R KLRG1 PASK GZMB GNLY GAPDH LAG3 STAT6 PRDM1 XBP1 YBX3 BCL11B IGBP1 GZMK KLRB1 STAT3 RUNX3 ARL4C TCF7 CD8B ANXA5 CD74 DOCK8 SELPLG CTSW KLRK1 CX3CR1 BTG1 EGR1 CD44 GIMAP5 GZMH JUN FYB1 GZMA IL23R LGALS1 BIN2 PCNA CD300A MYD88 IFNG IFNGR1 SELL

Column: 41467_2024_45213_MOESM6_ESM.xlsx-CD8_J_FlareV_vs_FlareB-marker
Genes (127): CCL5 LAMP1 CTSW TNF DUSP1 DUSP2 TIGIT ELMO2 NCOR2 CD5 IL4R CCND2 VPS28 CCL3 CD52 RUNX3 CD3G STAT3 ZAP70 XBP1 EOMES TNFSF8 LGALS1 STAT5A LEF1 IFNG FOSB TCF7 CD300A ARL4C CD69 LCK APOBEC3G FAS PCNA RPN2 PTPRC BCL2 GZMA STAT6 FCGR3A PDIA6 TSPAN32 ITGB2 CD48 IFNGR1 CD2 CD27 GIMAP2 MYO18A LAT CD247 DOCK8 BAX GNLY ITGA4 SELPLG TBX21 CTSD MYD88 IGBP1 RIPOR2 JUN IL2RB PRDM1 PIK3IP1 LAG3 CD7 CX3CR1 NKG7 CD6 ANXA5 BIN2 NINJ2 KLRG1 IL32 GIMAP5 RGS1 PDIA4 CST7 LIPA IL7R CD74 GZMB SELL CD63 GNAI2 S100A10 YBX3 CD8A KLRB1 KDELR1 FYB1 ATF6B STAT4 IFITM2 LTB KLRK1 VSIR CCL4 CNOT2 CD3D PRF1 CASP5 JUNB CXCR3 GZMH CD244 BCL11B IKZF1 CCR5 GAPDH APOBEC3C ADA BTG1 CD44 IL23R CD37 CXCR4 GZMK CBLB CD8B EGR1 FYN IFITM3 PASK CD3E

Column: 41467_2024_45213_MOESM6_ESM.xlsx-CD8_J_FlareV_vs_RemV-marker
Genes (127): DOCK8 GZMK TSPAN32 VSIR CD52 IKZF1 LAP3 CD48 JUNB ITGAE CD8A LEF1 CCL4 CCR5 CD2 MYO18A STAT5A LAT PTPRC GIMAP2 CD3E ZAP70 FYN IL7R ITGB2 NKG7 ADA PDIA6 CD74 XBP1 IFNGR1 ARL4C CD7 KLRG1 FOSB NCOR2 LGALS1 CD37 DUSP1 CX3CR1 JUN PIK3IP1 CD8B GZMB GAPDH EOMES IFNG IL4R CD300A ATF6B LIPA TNFSF8 CD63 APOBEC3G TNF RIPOR2 CD27 GNLY RUNX3 PRDM1 PRF1 IFITM3 CCL3 CD247 ITGA4 BAX KLRB1 CTSW LTB GNAI2 CD3D IGBP1 PCNA CD3G CCR7 RGS1 IL32 CD69 EGR1 NINJ2 TBX21 ANXA5 FYB1 CCL5 STAT6 CD6 CD5 SELL KLRK1 LAMP1 STAT4 CCND2 LCK VPS28 ELMO2 STAT3 CD244 CASP5 LAG3 TCF7 IFITM2 ZNF683 BIN2 MYD88 CBLB IL23R YBX3 APOBEC3C GZMH GIMAP5 CXCR3 GZMA CST7 CD44 S100A10 PASK RPN2 FAS FCGR3A PDIA4 CXCR4 BTG1 DUSP2 BCL11B IL2RB CTSD SELPLG

Column: 41467_2024_45213_MOESM6_ESM.xlsx-CD8_J_RemV_vs_RemB-marker
Genes (123): PCNA PRF1 JUNB LEF1 CST7 CCR5 PTPRC IL32 ELMO2 CCL4 CD48 CD244 LTB IGBP1 RIPOR2 FCGR3A PASK CTSW CXCR3 GNAI2 ADA ZNF683 GNLY IFNGR1 ANXA5 CD44 JUN DUSP1 KLRK1 IL2RB NKG7 CD3E TNF EGR1 SELPLG MYO18A LAP3 BCL2 ITGA4 IL7R CD5 CTSD CCR7 FYB1 CD247 NCOR2 CD52 CD74 ATF6B STAT5A FYN IL4R PDIA6 KLRG1 CD6 GAPDH ZAP70 GIMAP5 KLRB1 MYD88 IL23R LGALS1 IFITM3 CX3CR1 CCND2 CD3D GZMK TBX21 ARL4C BTG1 BIN2 IKZF1 RGS1 CD37 CASP5 CD8B APOBEC3G CXCR4 PRDM1 VSIR ITGAE ITGB2 DOCK8 CCL5 TSPAN32 CBLB STAT6 TCF7 CD2 PIK3IP1 SELL YBX3 GZMA GIMAP2 PDIA4 BCL11B FOSB S100A10 LAMP1 STAT4 XBP1 RPN2 CD27 CD69 CD8A CD63 GZMH LAT DUSP2 CD300A LAG3 IFNG STAT3 LCK IFITM2 CD7 GZMB APOBEC3C VPS28 RUNX3 CD3G BAX LIPA

Column: 41467_2024_45213_MOESM6_ESM.xlsx-CD8_K_FlareB_vs_RemB-marker
Genes (134): GAPDH NKG7 CD48 RIPOR2 CD63 DPP4 EGR1 TSPAN32 TXK IKZF1 IGBP1 FYB1 PCNA LAG3 CD3D CD6 GZMH ZAP70 STAT4 GZMA BCL2 KLRK1 GNLY APOBEC3G IL4R PRF1 APOBEC3C RPN2 PRDM1 MYD88 MYC DOCK8 ELMO2 LAMP1 DUSP1 YBX3 CBLB CCND2 TBX21 CYB5B JUN FCGR3A CD300A GZMK PIK3IP1 S100A10 LGALS9 LGALS3 BAX JUNB CD69 CD52 IFNG CNOT2 CD3E TNFRSF25 CD5 CST7 IL2RB CD74 LGALS1 PTPRC IL7R ITGA4 CXCR3 COPG1 SELPLG ANXA5 SELL TNFSF8 PASK CD27 VSIR CD28 BCL11B IL23R CCL5 RGS1 STAT6 ITGAE CD7 LAT KLRB1 IER3 BIN2 CD247 ZNF683 FOXO1 FYN GIMAP5 LIPA IFITM3 TCF7 NCOR2 STAT3 BTG1 CXCR4 ATF6B BIRC3 DUSP2 TNFSF10 ARL4C IFITM2 KLRG1 CD37 CASP5 ADA MYO18A GNAI2 GZMB IL32 LCK CD8B CTSD CCL4 LTB PDIA4 CD44 GIMAP2 PDIA6 CTSW CD2 RUNX3 VPS28 ITGB2 NCR3 LEF1 CD8A CD3G RORA FOSB STAT5A CCR7 XBP1

Column: 41467_2024_45213_MOESM6_ESM.xlsx-CD8_K_FlareV_vs_FlareB-marker
Genes (134): IKZF1 PDIA4 CD247 PDIA6 CCL4 CD3D CD7 PIK3IP1 FOSB TNFSF10 CD8A MYD88 ITGAE BCL11B MYO18A LEF1 GZMA CCL5 ATF6B YBX3 IGBP1 PTPRC CD5 CASP5 GZMB IFITM3 IL32 CD6 NKG7 S100A10 CD74 STAT4 IL23R LIPA ADA BAX CXCR3 SELPLG CD3E CBLB CD2 STAT5A LGALS3 TSPAN32 BIN2 RORA PASK NCOR2 FCGR3A MYC DUSP1 RUNX3 EGR1 IFITM2 ARL4C KLRB1 ZAP70 GZMH IL7R TNF CD300A FYN CD3G FYB1 CD8B FOXO1 CTSD GNLY LGALS1 CXCR4 CD63 ANXA5 ITGA4 RPN2 VPS28 DOCK8 BIRC3 TXK TNFRSF25 ELMO2 ITGB2 VSIR CD27 GZMK CCR7 TNFSF8 CD69 DUSP2 XBP1 PRDM1 APOBEC3G RGS1 DPP4 LGALS9 JUNB CCND2 IL2RB STAT6 RIPOR2 BTG1 GAPDH CD48 CTSW LAMP1 CD52 ZNF683 GNAI2 BCL2 TCF7 KLRG1 SELL JUN CST7 STAT3 IFNG PCNA GIMAP2 KLRK1 APOBEC3C LAT NCR3 LAG3 LAP3 LCK CD28 LTB TBX21 GIMAP5 CYB5B IL4R CD37 CNOT2 CD44 PRF1

Column: 41467_2024_45213_MOESM6_ESM.xlsx-CD8_K_FlareV_vs_RemV-marker
Genes (129): ZNF683 PRF1 ATF6B YBX3 CD8B RUNX3 CD7 LGALS1 STAT5A CYB5B S100A10 CD3E GIMAP5 CD69 PIK3IP1 MYC CCL5 ITGA4 CD74 TNF DUSP2 IKZF1 GIMAP2 CD3D ZAP70 IL4R CCND2 IFITM3 TXK TBX21 LIPA SELL PTPRC FYN CCL4 DPP4 CD48 LAG3 LAT FYB1 SELPLG CD52 DUSP1 IL23R FCGR3A IFITM2 PASK STAT3 ADA RGS1 TNFRSF25 FTH1 IL32 BAX LAP3 PCNA CD300A KLRB1 CD37 IGBP1 CD2 TSPAN32 FOSB ANXA5 IL7R KLRG1 CD44 LCK APOBEC3C GNAI2 RIPOR2 TNFSF8 MYD88 CBLB CD27 STAT4 CXCR4 CD3G IFNG CD5 GZMA XBP1 APOBEC3G PDIA6 GZMH JUN BIN2 FOXO1 BIRC3 VPS28 LTB LGALS3 CD247 CD63 GZMB GAPDH VSIR RPN2 NKG7 CXCR3 NCOR2 STAT6 CST7 LAMP1 PRDM1 CTSD EGR1 GZMK JUNB IL2RB ITGAM BCL11B GNLY TCF7 PDIA4 BTG1 FAS LEF1 KLRK1 CD6 CCR7 DOCK8 ITGB2 CD8A MYO18A CASP5 ARL4C ITGAE CTSW

Column: 41467_2024_45213_MOESM6_ESM.xlsx-CD8_K_RemV_vs_RemB-marker
Genes (129): CD300A CD44 IL32 ITGAE GNAI2 CD247 ITGB2 TCF7 EGR1 CBLB FYN CCL4 ANXA5 LGALS1 CTSW GAPDH CD3E BIN2 IFNG PCNA CD8A STAT5A TBX21 SELL RIPOR2 MYC DOCK8 IKZF1 DPP4 PRF1 COPG1 CD63 IER3 BTG1 CD7 CD69 GIMAP2 CD74 IL4R STAT6 CCND2 CD27 XBP1 LCK GZMH TNFSF8 LEF1 CD48 FCGR3A KLRK1 GZMA IL7R IL23R CD3D BAX SELPLG CD37 LAMP1 LGALS3 ARL4C CCR7 ZAP70 RPN2 LTB BIRC3 APOBEC3C VSIR FTH1 LAT DUSP2 NKG7 RUNX3 PRDM1 BCL11B KLRB1 GZMK PASK TNF FYB1 CST7 CASP5 TNFRSF25 GIMAP5 PIK3IP1 LIPA VPS28 ATF6B IGBP1 IFITM3 S100A10 BCL2 GZMB STAT3 ADA NCOR2 APOBEC3G ITGA4 MYD88 CD5 MYO18A CD2 ITGAM PTPRC IL2RB CD3G DUSP1 CYB5B JUNB IFITM2 LAG3 RGS1 ZNF683 CNOT2 GNLY CD8B KLRG1 CTSD FOSB CXCR4 JUN TSPAN32 FAS CXCR3 PDIA6 CCL5 STAT4 CD6 CD52 YBX3

Column: 41467_2024_45213_MOESM6_ESM.xlsx-CD8_L_FlareB_vs_RemB-marker
Genes (138): KLRB1 BTG1 LGALS3 XBP1 STAT3 TRIB2 CD3E STAT6 CD74 MYD88 APOBEC3C KLRG1 CD2 LCK CD52 DPP4 RGS1 KLRK1 PCNA STAT4 CD300A ITGB2 BCL11B CD247 PRDM1 IL2RB CTLA4 ANXA5 CD27 ZAP70 FOSB TNFRSF25 VPS28 GZMA RPN2 CTSW NCR3 LIPA CD3G CCL5 LAG3 GZMH PRF1 CD69 FCGR3A GIMAP2 CBLB PTPRC RIPOR2 CD28 VSIR CCL3 FOXO1 GIMAP5 IKZF1 GZMK GAPDH CTSD EGR1 CXCR4 CD44 ATF6B GNAI2 TNFSF8 TBX21 FYB1 S100A10 LAMP1 CD8B TCF7 TRAT1 CX3CR1 CD5 SELL CD79B CASP5 TGFB1 CCR7 LGALS9 MYO18A BIN2 FOXP1 ADA LEF1 GZMB PIK3AP1 CD48 PDIA6 IFITM3 GNLY IL32 CD37 IL7R APOBEC3G TSPAN32 IFITM2 TIGIT ELMO2 FYN CD63 LAT RUNX3 IFNGR1 CD6 DUSP2 STAT5A NKG7 DOCK8 ARL4C PASK BCL2A1 ITGA4 JUNB IL18R1 CD3D SELPLG CD7 CST7 IL23R YBX3 IGBP1 IL4R CCL4 CD244 DUSP1 TNF LGALS1 PIK3IP1 CCND2 JUN FAS KDELR1 BAX ITGAE STAT1 NCOR2 CD8A IFNG

Column: 41467_2024_45213_MOESM6_ESM.xlsx-CD8_L_FlareV_vs_FlareB-marker
Genes (132): IFNG FCGR3A IL2RB IL32 CCL5 JUN ZAP70 GZMA GZMB SELPLG CASP5 YBX3 PDIA6 STAT4 DUSP2 DOCK8 LGALS1 RUNX3 PCNA CD5 STAT3 CD74 BIN2 TNF ITGB2 CX3CR1 CD48 S100A10 GIMAP2 CD244 FOSB TIGIT DUSP1 IL4R CD6 STAT5A BCL11B CD3E EGR1 ADA CNOT2 APOBEC3G GNAI2 LGALS3 CD300A PRF1 CD63 STAT6 TRAT1 LIPA ITGA4 KLRG1 MYC TCF7 CBLB RORA RGS1 IL23R CCL4 ARL4C IFITM3 CD8B CD8A RPN2 GZMH GIMAP5 RIPOR2 ATF6B PASK TSPAN32 GNLY CD2 MYO18A KLRK1 PRDM1 FYN TNFSF8 CCR5 JUNB IKZF1 LAMP1 CTSD GAPDH ELMO2 LCK IFITM2 LAT CXCR3 TBX21 PIK3IP1 FAS VPS28 FYB1 LAG3 CTLA4 CD247 CCND2 IL7R PTPRC TRIB2 BAX MYD88 CCL3 CD44 KDELR1 BTG1 NCOR2 SELL IGBP1 LEF1 CD3D IFNGR1 COPG1 CST7 FOXO1 CD3G KLRB1 CTSW ITGAE ANXA5 CD69 NKG7 CD52 LTB CD27 CD37 XBP1 APOBEC3C GZMK VSIR CXCR4 CD7

Column: 41467_2024_45213_MOESM6_ESM.xlsx-CD8_L_FlareV_vs_RemV-marker
Genes (140): TGFBI PASK BIN2 CD69 APOBEC3G IL32 CD6 STAT5A GZMK ITGA4 IL18RAP CTSW PTPRC TNFSF8 PCNA KLRG1 LAG3 LEF1 NAMPT IL4R GAPDH CCND2 CCL5 MYD88 PSEN1 DUSP1 JUNB CST7 RUNX3 ITGAM MYO18A CD3G PRDM1 BAX CD44 CD8B CD3D CXCR3 CBLB DOCK8 CD3E CD5 STAT6 CD74 EGR1 JUN IGBP1 SELL CD37 GNAI2 CD8A GNLY FCGR3A CD63 IFNGR1 IL23R FYN CXCR4 SELPLG TIGIT LAIR2 TBX21 RORA IL7R PDIA6 XBP1 IFITM2 GIMAP2 IL2RB LCK VPS28 STAT4 FAS MCM2 KLRK1 LAP3 BCL11B S100A10 CNOT2 IFITM3 MYC YBX3 FYB1 CCL4 CD48 CCR1 VSIR ZAP70 STAT3 GZMA TCF7 LIPA ARL4C CD247 LGALS1 RGS1 GZMB KLRB1 CASP5 ITGB2 PRF1 ITGAE NKG7 ATF6B NCOR2 CD27 IKZF1 GIMAP5 LTB BTG1 LAMP1 TRAT1 ZNF683 CD52 GZMH TNF FOSB CD7 ADA STAT1 PIK3IP1 TSPAN32 CD244 CD300A LAT EOMES ANXA5 RPN2 CX3CR1 RIPOR2 CCR5 APOBEC3C LGALS3 IFNG TNFRSF25 CD2 CTLA4 CTSD COPG1 DUSP2

Column: 41467_2024_45213_MOESM6_ESM.xlsx-CD8_L_RemV_vs_RemB-marker
Genes (141): RGS1 GZMB DOCK8 GIMAP2 TNFRSF25 ITGAM IFITM3 S100A10 RPN2 STAT6 NCR3 MYD88 CD44 LAP3 ATF6B GNLY PIK3IP1 CD2 CASP5 LAMP1 IL23R CD69 NKG7 LGALS3 CD300A CTSD FOSB GIMAP5 KLRB1 TCF7 IL18R1 STAT4 PASK LGALS1 NCOR2 CD6 ARL4C SELPLG EGR1 RIPOR2 CD3G DUSP1 CD7 NAMPT RUNX3 ITGA4 FAS STAT1 BIN2 PTPRC DPP4 JUN STAT5A TNFSF8 LAG3 IKZF1 CCR1 PDIA6 CST7 KLRG1 CD79B IFNGR1 SELL CD74 PSEN1 FCGR3A PRF1 MYO18A CTLA4 LIPA LEF1 VSIR CD244 ADA ITGB2 TNF KDELR1 TIGIT TBX21 IFNG CD28 CCL4 YBX3 ANXA5 APOBEC3C CD37 BAX JUNB GZMA LAT CTSW BTG1 CD3D CD8B GAPDH XBP1 CD48 CBLB LCK MCM2 FYB1 TSPAN32 PRDM1 CD63 TGFB1 CCR7 DUSP2 CD27 IFITM2 FOXP1 CD5 BCL2A1 CCL5 APOBEC3G CD247 ITGAE ZNF683 IL32 ELMO2 CD8A IL7R CX3CR1 CXCR4 LGALS9 STAT3 KLRK1 BCL11B VPS28 TGFBI IL18RAP PIK3AP1 CD3E EOMES GNAI2 CD52 IL2RB TRAT1 GZMK GZMH LAIR2 FYN

Column: 41467_2024_45213_MOESM8_ESM.csv--Gene_symbol
Genes (20): EEIG2 XKRX ZNF782 COPG1 GULP1 MTCL3 AIFM2 ELMO2 ZNRF1 BYSL ZNF557 CYB5B DLC1 SYTL4 APOBEC3C SSUH2 ZNF649 PCDHA5 ZNF563 MYD88

Column: 41467_2024_45213_MOESM10_ESM.xlsx-Figure_2D-features_plot
Genes (26): ICOS LAG3 CCR7 SELL CD38 CCR5 ITGAE IKZF2 KLRB1 CXCR3 GZMB CXCR4 NT5E FOXP3 CCL5 CTLA4 GZMH GNLY CD14 CXCR5 NKG7 IL2RA BTLA TOP2A MKI67 GZMA

Column: 41467_2024_45213_MOESM10_ESM.xlsx-Figure_2E-features_plot
Genes (23): CCR5 GZMH NKG7 FCGR3A SELL CXCR5 CCL4 HAVCR2 ENTPD1 CD38 BTLA CXCR3 IL7R CD274 GNLY ITGAE IL2RA GZMB CD69 NT5E KLRB1 RORC GZMK
